Paper: PMC8730729 (part 3 of 3)
Source: Rummagene, which extracts columns of genes from supplementary tables. Genes are given as human symbols even where the study used another organism, and not in the table's order.

Column: elife-74538-supp3.xlsx-FHIPComparison-Unnamed_2
Caption: BioID interactome (Redwine et al., 2017) showed modest overlap (Figure 1—figure supplement 2 and **Supplementary file 3**)  Comparison between the different FHIP and Hook BioID2 mass spectrometry datasets.The first tab corresponds to the comparison between FHIP1A, FHIP1B, FHIP2A, and FHIP2B carboxy-terminal BioID2 datasets shown in a Venn diagram in Figure 1—figure supplement 1B. The following four tabs correspond to the comparison between individual FHIP carboxy-terminal BioID2 datasets with Hook carboxy-terminal BioID2 datasets shown in Figure 1—figure supplement 2. The Hook1 and Hook3 carboxy-terminal datasets are from Redwine et al., 2017
Genes (15): AKTIP DBT ECE1 ECHS1 FAU FLG2 FMC1 KLC1 LNPEP PCCA SCAMP3 SSBP1 TPD52 UBR5 USP30

Column: elife-74538-supp3.xlsx-FHIPComparison-Unnamed_3
Genes (14): ANKRD27 CLEC16A DECR1 EMD FHIP2A GOSR2 HOOK3 HRNR KLC4 SCAMP1 SNX1 SUPV3L1 TIMM44 VBP1

Column: elife-74538-supp3.xlsx-FHIPComparison-Unnamed_4
Genes (13): ATP9A CPD ERC1 ESRRB FASTKD5 HOOK1 KLC2 LGALS3BP NDUFS1 NDUFS6 SLC30A5 SLC38A1 ZFPM2

Column: elife-74538-supp3.xlsx-FHIPComparison-Unnamed_5
Genes (11): AP4B1 BRWD1 DLST FHIP1B IGF2R KIAA0319L KIF5B KLC3 NBN PDHA1 SLC39A14

Column: elife-74538-supp3.xlsx-FHIPComparison-Unnamed_6
Genes (10): FAM135A FHIP1A GOLGA5 HELZ KIF5C MRPS35 NDUFS2 PTCD3 SHMT2 TBC1D4

Column: elife-74538-supp3.xlsx-FHIPComparison-Unnamed_7
Genes (7): AP4E1 GFM2 HOOK2 MRPS9 SLC7A5 SUMO1 TNKS2

Column: elife-74538-supp3.xlsx-FHIPComparison-Unnamed_8
Genes (7): APPL1 ATP5F1C BSDC1 MRPS28 POLRMT PYCR2 TRIM33

Column: elife-74538-supp3.xlsx-FHIPComparison-Unnamed_9
Genes (7): GSN KRT14 NDUFS3 OCIAD1 RPS18 SNX2 SNX3

Column: elife-74538-supp3.xlsx-FHIPComparison-Unnamed_10
Genes (6): MRPS31 MRPS7 PFDN1 RNF40 TBC1D23 ZNF281

Column: elife-74538-supp3.xlsx-FHIPComparison-Unnamed_11
Genes (6): ARFGAP2 CLPX GLS HSPE1 KRT9 ZMYM2

Column: elife-74538-supp3.xlsx-FHIPComparison-Unnamed_12
Genes (6): EPN2 FAM91A1 GLUD1 NME4 PFDN6 STOM

Column: elife-74538-supp3.xlsx-FHIPComparison-Unnamed_13
Genes (5): GAPDH GOLGA4 KMT2D SNAP47 VAPB

Column: elife-74538-supp3.xlsx-FHIPComparison-Unnamed_14
Genes (5): BLM CDC42EP1 KIF1B SREK1IP1 WDR11

Column: elife-74538-supp3.xlsx-FHIPComparison-Unnamed_15
Genes (5): ASPM ATAD3A CHCHD3 TFRC TPD52L2

Column: elife-74538-supp3.xlsx-FHIPComparison-Unnamed_16
Genes (5): AARS2 ATP2C1 DNAJB6 IRF2BP2 KRT77

Column: elife-74538-supp3.xlsx-FHIPComparison-Unnamed_17
Genes (5): AP4M1 PDK1 PFDN5 RIMBP3 VLDLR

Column: elife-74538-supp3.xlsx-FHIP1AvsHook_1_2_3-Unnamed_2
Genes (12): ALMS1 ANKRD28 ANXA2 ECE1 FHIP1B IGF2R KIAA0232 KIF5B KLC1 LTV1 PCCA RPS25

Column: elife-74538-supp3.xlsx-FHIP1AvsHook_1_2_3-Unnamed_3
Genes (12): ARFGAP2 CCDC138 FHIP1A FHIP2A GOLGA5 HAUS5 HOOK1 IFT74 KIAA1671 KIF5B KLC3 KRT19

Column: elife-74538-supp3.xlsx-FHIP1AvsHook_1_2_3-Unnamed_4
Genes (10): AKTIP AP4E1 CEP55 FAM91A1 GAPVD1 LPP NBN PDZRN3 PFDN1 RBSN

Column: elife-74538-supp3.xlsx-FHIP1AvsHook_1_2_3-Unnamed_5
Genes (10): APC ARHGEF11 CEP192 KIF5C KLC4 PPP2R3A PPP6R3 SCAMP3 SUFU VPS51

Column: elife-74538-supp3.xlsx-FHIP1AvsHook_1_2_3-Unnamed_6
Genes (10): BCCIP CEP131 HOOK3 N4BP2 PCCB PFDN6 PPP2R5D SIPA1L3 TJP1 WDR83

Column: elife-74538-supp3.xlsx-FHIP1AvsHook_1_2_3-Unnamed_7
Genes (9): BSDC1 FHIP2B GPATCH1 KLC2 PCM1 PEX5 RPS18 SIPA1L2 VBP1

Column: elife-74538-supp3.xlsx-FHIP1AvsHook_1_2_3-Unnamed_8
Genes (7): CAPZA1 CCSER2 GAPDH GIT1 PPP6C SSX2IP TBK1

Column: elife-74538-supp3.xlsx-FHIP1AvsHook_1_2_3-Unnamed_9
Genes (7): ABI2 CCDC88A CCT2 FMC1 LMNA PJA2 PPP6R2

Column: elife-74538-supp3.xlsx-FHIP1AvsHook_1_2_3-Unnamed_10
Genes (7): CDC42EP1 CEP164 CEP350 COBL HAUS3 HOOK2 PLEC

Column: elife-74538-supp3.xlsx-FHIP1AvsHook_1_2_3-Unnamed_11
Genes (6): AP4B1 DYNC1LI1 RAD50 RPL34 TFRC WDR11

Column: elife-74538-supp3.xlsx-FHIP1AvsHook_1_2_3-Unnamed_12
Genes (6): DNAJB6 KIF1B MTCL2 SVIL TPD52L2 USP54

Column: elife-74538-supp3.xlsx-FHIP1AvsHook_1_2_3-Unnamed_13
Genes (5): CPAP SH3GLB1 SSBP1 SYNRG WDR62

Column: elife-74538-supp3.xlsx-FHIP1AvsHook_1_2_3-Unnamed_14
Genes (5): ACACA CLEC16A IFT22 PIBF1 SPAG5

Column: elife-74538-supp3.xlsx-FHIP1AvsHook_1_2_3-Unnamed_15
Genes (5): FAU HBS1L KIF1C NUP43 SLC38A1

Column: elife-74538-supp3.xlsx-FHIP1AvsHook_1_2_3-Unnamed_16
Genes (5): BACH2 PFDN5 RAP1GAP RELA SREK1IP1

Column: elife-74538-supp3.xlsx-FHIP1AvsHook_1_2_3-Unnamed_17
Genes (5): CGNL1 SIRT2 SNX1 STRN TJP2

Column: elife-74538-supp3.xlsx-FHIP1AvsHook_1_2_3-Unnamed_18
Genes (5): ALG1 CPD KIF7 MYL6 USP47

Column: elife-74538-supp3.xlsx-FHIP1AvsHook_1_2_3-Unnamed_19
Genes (5): ARHGAP29 LGALS3BP TBC1D23 VPS13C VPS45

Column: elife-74538-supp3.xlsx-FHIP1AvsHook_1_2_3-Unnamed_20
Genes (5): ATG2A CCDC14 FAM120A FAM135A IFT46

Column: elife-74538-supp3.xlsx-FHIP1AvsHook_1_2_3-Unnamed_21
Genes (5): ANKRD26 CDK5 LRP2 LUZP1 TBKBP1

Column: elife-74538-supp3.xlsx-FHIP1AvsHook_1_2_3-Unnamed_22
Genes (5): NEDD1 NFKB1 NFKBIE OSBPL3 SLC39A14

Column: elife-74538-supp3.xlsx-FHIP1AvsHook_1_2_3-Unnamed_23
Genes (5): ACACB EIF4ENIF1 LPCAT1 TTLL5 WASF2

Column: elife-74538-supp3.xlsx-FHIP1AvsHook_1_2_3-Unnamed_24
Genes (5): AP4M1 APPL1 BRPF1 CENPE WASHC2C

Column: elife-74538-supp3.xlsx-FHIP1AvsHook_1_2_3-Unnamed_25
Genes (5): AAK1 DBT HELZ PPFIA1 WASHC5

Column: elife-74538-supp3.xlsx-FHIP1AvsHook_1_2_3-Unnamed_26
Genes (5): ATP9A CC2D1A DYNC1LI2 KIAA0319L TTC12

Column: elife-74538-supp3.xlsx-FHIP1AvsHook_1_2_3-Unnamed_27
Genes (5): DLG5 IFT27 MPHOSPH9 MRTFB SCAMP1

Column: elife-74538-supp3.xlsx-FHIP1BvsHook_1_2_3-Unnamed_2
Genes (12): AKTIP ANXA2 AP4B1 CCDC138 ECE1 FHIP1B HOOK1 IGF2R KLC1 KLC4 LTV1 SSX2IP

Column: elife-74538-supp3.xlsx-FHIP1BvsHook_1_2_3-Unnamed_3
Genes (11): AP4M1 CEP164 ECHS1 FHIP2A HAUS5 HOOK3 IFT74 KRT19 LPP MYL6 TBK1

Column: elife-74538-supp3.xlsx-FHIP1BvsHook_1_2_3-Unnamed_4
Genes (9): ALMS1 CEP350 DBT GAPVD1 KLC2 NBN PCCA UBR5 VPS51

Column: elife-74538-supp3.xlsx-FHIP1BvsHook_1_2_3-Unnamed_5
Genes (9): AP4E1 ARHGEF11 CEP131 DECR1 DYNC1LI1 GOLGA5 PPP6R3 SIPA1L3 SUFU

Column: elife-74538-supp3.xlsx-FHIP1BvsHook_1_2_3-Unnamed_6
Genes (8): BCCIP CEP55 FHIP2B KIAA0232 PPP2R5D PPP6C RPS18 TIMM44

Column: elife-74538-supp3.xlsx-FHIP1BvsHook_1_2_3-Unnamed_7
Genes (8): APC CCSER2 COBL GPATCH1 KIAA1671 KIF5B PEX5 ZFPM2

Column: elife-74538-supp3.xlsx-FHIP1BvsHook_1_2_3-Unnamed_8
Genes (8): ANKRD28 CAPZA1 GIT1 MRPS35 MTCL2 PDZRN3 WDR11 WDR83

Column: elife-74538-supp3.xlsx-FHIP1BvsHook_1_2_3-Unnamed_9
Genes (8): ACACA CPAP FAM91A1 PCM1 PPP2R3A SVIL TNKS2 TPD52L2

Column: elife-74538-supp3.xlsx-FHIP1BvsHook_1_2_3-Unnamed_10
Genes (8): CCDC88A CEP192 FAU IFT22 N4BP2 SYNRG TJP2 TRIM33

Column: elife-74538-supp3.xlsx-FHIP1BvsHook_1_2_3-Unnamed_11
Genes (6): ATG2A NDUFS1 SIPA1L2 SIRT2 SPAG5 SREK1IP1

Column: elife-74538-supp3.xlsx-FHIP1BvsHook_1_2_3-Unnamed_12
Genes (6): CGNL1 GSN HBS1L NFKB1 PJA2 USP47

Column: elife-74538-supp3.xlsx-FHIP1BvsHook_1_2_3-Unnamed_13
Genes (6): CPD IFT46 KIF7 TBKBP1 USP54 ZNF281

Column: elife-74538-supp3.xlsx-FHIP1BvsHook_1_2_3-Unnamed_14
Genes (5): ABI2 ANKRD26 CDK5 DLST FAM120A

Column: elife-74538-supp3.xlsx-FHIP1BvsHook_1_2_3-Unnamed_15
Genes (5): CENPE LUZP1 NFKBIE PLEC ZMYM2

Column: elife-74538-supp3.xlsx-FHIP1BvsHook_1_2_3-Unnamed_16
Genes (5): EPN2 OSBPL3 PPFIA1 RAD50 TTC12

Column: elife-74538-supp3.xlsx-FHIP1BvsHook_1_2_3-Unnamed_17
Genes (5): ACACB HAUS1 KIF1B KMT2D MPHOSPH9

Column: elife-74538-supp3.xlsx-FHIP1BvsHook_1_2_3-Unnamed_18
Genes (5): BLM BRPF1 CEP135 FHIP1A UNK

Column: elife-74538-supp3.xlsx-FHIP1BvsHook_1_2_3-Unnamed_19
Genes (5): ASPM CSPP1 KIAA0319L SACK1B WDR62

Column: elife-74538-supp3.xlsx-FHIP1BvsHook_1_2_3-Unnamed_20
Genes (5): DLG5 IRF2BP2 KIF1C PATJ TSC1

Column: elife-74538-supp3.xlsx-FHIP1BvsHook_1_2_3-Unnamed_21
Genes (5): BRCA2 HAUS4 MAP3K21 RELA ZC3H7A

Column: elife-74538-supp3.xlsx-FHIP1BvsHook_1_2_3-Unnamed_22
Genes (5): NAP1L4 PTBP2 SEPTIN9 SFXN1 VPS45

Column: elife-74538-supp3.xlsx-FHIP1BvsHook_1_2_3-Unnamed_23
Genes (5): DNMBP DVL2 LDHA SNX1 WASF2

Column: elife-74538-supp3.xlsx-FHIP1BvsHook_1_2_3-Unnamed_24
Genes (5): CEP290 CGN CLASP1 WASHC2C YEATS4

Column: elife-74538-supp3.xlsx-FHIP1BvsHook_1_2_3-Unnamed_25
Genes (5): CTIF PTCD3 SUMO2 TOMM40 WASHC5

Column: elife-74538-supp3.xlsx-FHIP1BvsHook_1_2_3-Unnamed_26
Genes (5): CC2D1A MAP7D3 SMC3 UBN1 YWHAE

Column: elife-74538-supp3.xlsx-FHIP1BvsHook_1_2_3-Unnamed_27
Genes (5): DMTN IFT27 INTU RBSN TPM4

Column: elife-74538-supp3.xlsx-FHIP2AvsHook_1_2_3-Unnamed_2
Genes (14): AKTIP ANXA2 CCDC138 FAU IGF2R KLC1 LTV1 NBN PCCA SIPA1L3 SSX2IP TBK1 TPD52 WDR11

Column: elife-74538-supp3.xlsx-FHIP2AvsHook_1_2_3-Unnamed_3
Genes (15): CEP164 DBT DYNC1LI1 FHIP2B GOLGA5 GOSR2 HAUS5 HOOK1 HOOK2 IFT74 KIF1B KLC4 KRT19 LPP TPD52L2

Column: elife-74538-supp3.xlsx-FHIP2AvsHook_1_2_3-Unnamed_4
Genes (14): ALMS1 ANKRD28 APC CEP350 CPD DCD FHIP2A GAPVD1 KIAA0232 KIF5C PPP6R3 SLC30A5 SUFU VPS51

Column: elife-74538-supp3.xlsx-FHIP2AvsHook_1_2_3-Unnamed_5
Genes (11): ARHGEF11 BCCIP BRPF1 CEP131 CEP192 CEP55 HOOK3 KIAA1671 PPP2R5D RIMBP3 TBC1D4

Column: elife-74538-supp3.xlsx-FHIP2AvsHook_1_2_3-Unnamed_6
Genes (9): GPATCH1 KIAA0319L KLC2 PDZRN3 PEX5 PPP6C RPS18 SUMO1 WDR83

Column: elife-74538-supp3.xlsx-FHIP2AvsHook_1_2_3-Unnamed_7
Genes (9): BSDC1 CAPZA1 CCSER2 COBL GIT1 KIF5B MRPS28 PCM1 PPP2R3A

Column: elife-74538-supp3.xlsx-FHIP2AvsHook_1_2_3-Unnamed_8
Genes (9): ACACA AP4B1 CCDC88A FAM91A1 KRT14 MTCL2 N4BP2 SYNRG TBC1D23

Column: elife-74538-supp3.xlsx-FHIP2AvsHook_1_2_3-Unnamed_9
Genes (6): CPAP RNF40 SIPA1L2 SPAG5 SVIL TJP2

Column: elife-74538-supp3.xlsx-FHIP2AvsHook_1_2_3-Unnamed_10
Genes (6): ATG2A HBS1L IFT22 KRT9 PJA2 SREK1IP1

Column: elife-74538-supp3.xlsx-FHIP2AvsHook_1_2_3-Unnamed_11
Genes (6): CGNL1 FAM120A NFKB1 SIRT2 STOM USP54

Column: elife-74538-supp3.xlsx-FHIP2AvsHook_1_2_3-Unnamed_12
Genes (5): KIF7 LUZP1 SNAP47 TBKBP1 USP47

Column: elife-74538-supp3.xlsx-FHIP2AvsHook_1_2_3-Unnamed_13
Genes (5): ANKRD26 CLEC16A FHIP1B IFT46 OSBPL3

Column: elife-74538-supp3.xlsx-FHIP2AvsHook_1_2_3-Unnamed_14
Genes (5): ABI2 ACACB CDK5 CENPE KRT77

Column: elife-74538-supp3.xlsx-FHIP2AvsHook_1_2_3-Unnamed_15
Genes (5): DLG5 NFKBIE PLEC PPFIA1 SLC38A1

Column: elife-74538-supp3.xlsx-FHIP2AvsHook_1_2_3-Unnamed_16
Genes (5): AP4M1 MPHOSPH9 RAD50 VLDLR ZC3H7A

Column: elife-74538-supp3.xlsx-FHIP2AvsHook_1_2_3-Unnamed_17
Genes (5): CEP135 FHIP1A NAP1L4 RPL36A TTC12

Column: elife-74538-supp3.xlsx-FHIP2AvsHook_1_2_3-Unnamed_18
Genes (5): BET1L CSPP1 DVL2 HAUS1 WDR62

Column: elife-74538-supp3.xlsx-FHIP2AvsHook_1_2_3-Unnamed_19
Genes (5): CGN KIF1C PATJ UNK VANGL1

Column: elife-74538-supp3.xlsx-FHIP2AvsHook_1_2_3-Unnamed_20
Genes (5): LRBA MAP3K21 RELA SACK1B TOMM40

Column: elife-74538-supp3.xlsx-FHIP2AvsHook_1_2_3-Unnamed_21
Genes (5): MAP7D3 MYL6 SFXN1 SLC38A2 TSC1

Column: elife-74538-supp3.xlsx-FHIP2AvsHook_1_2_3-Unnamed_22
Genes (5): DMTN HAUS4 KRT1 LDHA VPS45

Column: elife-74538-supp3.xlsx-FHIP2AvsHook_1_2_3-Unnamed_23
Genes (5): BCR CEP290 RPL35 SEPTIN9 WASF2

Column: elife-74538-supp3.xlsx-FHIP2AvsHook_1_2_3-Unnamed_24
Genes (5): AFTPH DDRGK1 DNMBP SUMO2 WASHC2C

Column: elife-74538-supp3.xlsx-FHIP2AvsHook_1_2_3-Unnamed_25
Genes (5): CASP14 CEP97 CLASP1 SMC3 WASHC5

Column: elife-74538-supp3.xlsx-FHIP2AvsHook_1_2_3-Unnamed_26
Genes (5): ATP6V0A2 CC2D1A CTIF INTU TJP1

Column: elife-74538-supp3.xlsx-FHIP2AvsHook_1_2_3-Unnamed_27
Genes (5): IFT27 LNPEP PPP6R2 YBX3 YWHAE

Column: elife-74538-supp3.xlsx-FHIP2BvsHook_1_2_3-Unnamed_2
Genes (14): AKTIP ANXA2 CCDC138 CPD DBT IGF2R KIF1B KLC1 LTV1 RPS18 SIPA1L3 SSX2IP TBK1 USP30

Column: elife-74538-supp3.xlsx-FHIP2BvsHook_1_2_3-Unnamed_3
Genes (15): ANKRD28 CEP164 CEP350 FAU FHIP1A GOLGA5 HAUS5 HOOK1 IFT74 KIAA0319L KIF5C KLC4 KRT19 LPP SUPV3L1

Column: elife-74538-supp3.xlsx-FHIP2BvsHook_1_2_3-Unnamed_4
Genes (12): ALMS1 BSDC1 CEP192 DYNC1LI1 FHIP2A GAPVD1 NBN NDUFS6 PCCA RIMBP3 SREK1IP1 VPS51

Column: elife-74538-supp3.xlsx-FHIP2BvsHook_1_2_3-Unnamed_5
Genes (10): ARHGEF11 CEP131 CEP55 ECHS1 HOOK3 KIAA0232 LDHA PPP6R3 SUFU TBC1D23

Column: elife-74538-supp3.xlsx-FHIP2BvsHook_1_2_3-Unnamed_6
Genes (9): APC BCCIP CCSER2 KIAA1671 KLC2 PDHA1 PPP2R5D PPP6C YBX3

Column: elife-74538-supp3.xlsx-FHIP2BvsHook_1_2_3-Unnamed_7
Genes (9): COBL FHIP2B GPATCH1 MTCL2 NDUFS2 PDZRN3 PEX5 RRP1 WDR83

Column: elife-74538-supp3.xlsx-FHIP2BvsHook_1_2_3-Unnamed_8
Genes (9): CAPZA1 CPAP GFM2 GIT1 KIF5B PCM1 PPP2R3A RPS25 WDR11

Column: elife-74538-supp3.xlsx-FHIP2BvsHook_1_2_3-Unnamed_9
Genes (9): ACACA AP4B1 CCDC88A CGNL1 FAM91A1 LMNA N4BP2 POLRMT TPD52L2

Column: elife-74538-supp3.xlsx-FHIP2BvsHook_1_2_3-Unnamed_10
Genes (7): HOOK2 KIF7 MRPS7 SIPA1L2 SVIL SYNRG TJP2

Column: elife-74538-supp3.xlsx-FHIP2BvsHook_1_2_3-Unnamed_11
Genes (7): ANKRD26 ATG2A GLS IFT22 PJA2 RPL34 SPAG5

Column: elife-74538-supp3.xlsx-FHIP2BvsHook_1_2_3-Unnamed_12
Genes (7): CENPE H1-0 HBS1L NFKB1 SIRT2 TIMM44 USP54

Column: elife-74538-supp3.xlsx-FHIP2BvsHook_1_2_3-Unnamed_13
Genes (5): FAM120A GLUD1 PPFIA1 TBKBP1 USP47

Column: elife-74538-supp3.xlsx-FHIP2BvsHook_1_2_3-Unnamed_14
Genes (5): FHIP1B IFT46 LUZP1 MPHOSPH9 VAPB

Column: elife-74538-supp3.xlsx-FHIP2BvsHook_1_2_3-Unnamed_15
Genes (5): ABI2 CDK5 CEP135 CHCHD3 OSBPL3

Column: elife-74538-supp3.xlsx-FHIP2BvsHook_1_2_3-Unnamed_16
Genes (5): AARS2 ACACB CSPP1 NFKBIE PLEC

Column: elife-74538-supp3.xlsx-FHIP2BvsHook_1_2_3-Unnamed_17
Genes (5): AP4M1 BRPF1 PATJ PDK1 RAD50

Column: elife-74538-supp3.xlsx-FHIP2BvsHook_1_2_3-Unnamed_18
Genes (5): DLG5 FMC1 MAP3K21 TTC12 WDR62

Column: elife-74538-supp3.xlsx-FHIP2BvsHook_1_2_3-Unnamed_19
Genes (5): HAUS1 KIF1C NDUFS1 SFXN1 ZC3H7A

Column: elife-74538-supp3.xlsx-FHIP2BvsHook_1_2_3-Unnamed_20
Genes (5): CEP290 NAP1L4 NDUFA6 RELA UNK

Column: elife-74538-supp3.xlsx-FHIP2BvsHook_1_2_3-Unnamed_21
Genes (5): DLST DVL2 MYL6 SACK1B SUMO2

Column: elife-74538-supp3.xlsx-FHIP2BvsHook_1_2_3-Unnamed_22
Genes (5): CGN NDUFAF4 SMC3 TSC1 VPS45

Column: elife-74538-supp3.xlsx-FHIP2BvsHook_1_2_3-Unnamed_23
Genes (5): HAUS4 INTU PPA2 TOMM40 WASF2

Column: elife-74538-supp3.xlsx-FHIP2BvsHook_1_2_3-Unnamed_25
Genes (5): ATP5F1B CEP152 DMTN DNMBP WASHC5

Column: elife-74538-supp3.xlsx-FHIP2BvsHook_1_2_3-Unnamed_26
Genes (5): ACADM BCR CC2D1A CLASP1 PLEKHG1

Column: elife-74538-supp3.xlsx-FHIP2BvsHook_1_2_3-Unnamed_27
Genes (5): AFTPH CTIF IFT27 NCKAP5L PTCD3
